Paper: PMC10710998
Gene lists read by software from the paper's tables and supplementary files (Rummagene). Names were converted to human gene symbols, whatever the organism studied; row order is not kept.

Column: 41598_2023_49155_MOESM1_ESM.docx-3-Gene_Symbol
Caption: OneC, Thermo Fisher Scientific, USA, and 1.5% denaturing agarose gel electrophoresis, respectively (Supplementary Fig. **S2**)  Supplementary Information
Genes (335): EFHC1 DYNLRB2 HHIPL2 CEP41 CCHCR1 TCFL5 CATSPER2 LAMP3 BHLHE41 SPATA6 PTTG1 CIMIP1 GEMIN6 HK1 MYC IDE RNF138 SMPD2 LGALS3BP FUCA2 HYI INPP1 VEGFB SOHLH2 AKAP4 CBR3 ACTRT3 ELOB NONO NDUFAF7 CCIN SLC66A3 TSPO SPA17 FOXG1 PPP2R3C IFITM1 ZNF433 SPAG5 SENP1 TDRD7 GLB1 KLHDC9 RPL39L NCAPH GLCCI1 TNP2 H2AC14 SPATA18 CLPB CCN2 SH3GL3 HSPB9 ATG16L2 DERL2 FBXO24 LYN CRISP2 CITED2 RFX4 MYBL1 DNAJC4 SPACA3 ATP6V1E2 TSBP1 TYSND1 HSPA1L HARBI1 FAF1 DNAH17 KLHL10 ADAD1 TGFBI UTRN SPATA32 DEF6 FRAT1 TMCO5A H2AC16 CMC2 SNX14 ST6GALNAC2 METTL6 RAB3IP TUBA4A RANGRF DYNC2I1 FYCO1 DUS2 PLEK2 CIBAR1 ADI1 TRIP13 KPNA2 PDZD9 GKAP1 INTS7 DDX39A CLDND2 NFIB LYZL2 MAF F8A1 TENT5A VCF1 ACTL7B C14orf132 TSN MS4A5 CDKN1C MORN3 FIRRM LRRC37B LMAN1L LITAF CLMN LARP6 AP2B1 NRDC KDM3A TTC21A DZIP1 VPS33A C20orf141 TESC ACRBP ROPN1L MTFR1 SLC25A19 CD52 ITPKA ACTL7A SETBP1 WDR62 ZPBP2 LUM TCP10L CAT POLB PPIC AURKAIP1 CKS2 TBL2 PRKAA1 ST7L LELP1 TBPL1 STAT4 IGFBP5 DHX57 IQCF1 MEMO1 KIF3A MRPL39 DYNLL2 FBN1 WDR53 SURF2 TMEM116 SBSPON TBC1D3 ARHGAP9 PCMT1 IFT38 RPP25 NKAPL CCNB2 PAOX CTNNA3 HLA-DMB UBQLN2 LYPLA1 TREML2 KANK2 SHC1 LIN7A WASHC3 FUZ CCNY SCCPDH TMEM53 ANG SUMF1 LETM2 CRYBG3 CABS1 CCDC7 PP2D1 MYCBP PCYT2 LZTFL1 TPM2 SMAD3 ELL3 GASK1B SLC25A23 SPATA7 ZNF689 KHDRBS3 DNAH8 NDUFAF3 STARD10 USP6 ANTXR2 ADO LIPA GTSF1 CFAP251 COPRS RSPH3 SPACA9 SFMBT1 KATNA1 HNRNPLL FAM184A POC1A TSSK2 P3H3 CCDC112 CAPZB LARP1B DNAJB8 YPEL1 G2E3 CSNK2A2 MSN TSSK1B IRGC SH3GLB1 HP NR1H3 CPSF3 GBP3 DCTD ASAP2 MAN2B2 ATP5IF1 ENTR1 DYRK4 CYB5R4 DDHD1 HIP1 SPAG8 ZPR1 IGFBP4 TPPP2 LRRC34 MARCHF10 FBXO39 GLIPR2 LYZL6 TULP2 GREB1 CDC25C CNOT10 SOFU1 TBX2 RHBDF2 ESS2 STARD6 ZDHHC13 DNAJC15 ODAD4 NUP88 ANTKMT ITCH NUP155 CDK4 TLNRD1 EMP2 SGSH NFIA BANF2 ARPC5L SPATA6L SH3PXD2A MAPK4 ITPR1 CFAP184 PSMA6 KIF2A PPP1R7 DRC10 IFT74 LZIC TEX55 DCAF6 PIERCE1 TAF10 DPCD PARD6A MSRB2 HYAL3 FAM50A CALML3 DDX20 ZNF473 EPB41L3 FLACC1 GRK5 LTBR RFX2 UBR7 ISG15 HEATR9 EFNB1 LRRC46 SGCA TRIM17 ART5 TRO CCNH ODF1 DRC1 GEMIN4 CPT1B SSUH2 CBR1 ATP6V1F PRKACG APH1B PTTG2 CDKL3 HTRA1 LRP2BP GDPD5 SYNJ2BP ST6GALNAC6 CSE1L SLC16A2 SRRT LASP1 STRBP RGR PLOD1
